Paper: PMC11933697 (part 1 of 2)
Source: Rummagene, which extracts columns of genes from supplementary tables. Genes are given as human symbols even where the study used another organism, and not in the table's order.

Column: 41467_2025_58216_MOESM3_ESM.xlsx-SD1_NS1_Med_TFs-TF
Genes (528): AATF ADNP AEBP2 AFF1 AFF4 AHR AR ARHGAP35 ARID1A ARID1B ARID2 ARID3A ARID4A ARID4B ARID5B ASH1L ASH2L ASXL1 ATF1 ATF2 ATF3 ATF4 ATF7 ATM ATRX ATXN7L3 BACH1 BCL3 BCL6 BCLAF1 BCOR BDP1 BHLHE40 BMPR1A BPTF BRD2 BRD3 BRD4 BRD7 BRD9 CARM1 CBFB CBX1 CBX3 CBX4 CBX5 CBX7 CBX8 CCAR2 CCNT2 CDC5L CDK2 CDK6 CDK7 CDK9 CDKN1B CEBPA CEBPB CEBPD CEBPG CEBPZ CERS6 CHD1 CHD2 CHD4 CHD7 CHD8 CIITA CLOCK CREB1 CREB3 CREBBP CREM CRY1 CRY2 CSNK2A1 CTBP1 CTBP2 CTCF CTNNB1 CUX1 CXXC5 DAXX DDX21 DDX5 DEAF1 DEK DIDO1 DNMT1 DPF2 DR1 DRAP1 E2F3 E2F4 E4F1 EED EHF EHMT2 ELF1 ELF2 ELF3 ELK1 ELK4 ELL2 EP300 EP400 EPAS1 ESRRA ETS2 ETV4 ETV6 EWSR1 EZH2 FANCL FIP1L1 FOSL1 FOSL2 FOXJ2 FOXK2 FOXO3 FOXP1 FUS GABPA GABPB1 GATA6 GATAD1 GATAD2A GATAD2B GLI4 GLIS3 GLYR1 GMEB1 GTF2A2 GTF2B GTF2F1 GTF3C2 GTF3C5 HBP1 HCFC1 HCFC1R1 HDAC1 HDAC2 HDAC3 HDAC6 HDAC8 HDGF HES1 HEXIM1 HIF1A HMBOX1 HMGB1 HMGB2 HMGN3 HMGXB4 HNRNPC HNRNPH1 HNRNPK HNRNPL HNRNPLL HNRNPUL1 HSF1 HSF2 ICE1 ICE2 ID3 ILF3 INO80 INTS11 INTS13 IRF1 IRF2 IRF2BP2 IRF3 JARID2 JDP2 JMJD1C JMJD6 JUN JUNB JUND KAT2A KAT8 KDM1A KDM3A KDM4A KDM4B KDM4C KDM5A KDM5B KLF10 KLF13 KLF16 KLF3 KLF4 KLF5 KLF6 KLF7 KLF9 KMT2A KMT2B KMT2C KMT2D LCORL MAF1 MAFF MAFG MAFK MAML3 MAX MAZ MBD1 MBD2 MBD3 MBD4 MCM3 MCM7 MCRS1 MECP2 MED1 MEF2A MEF2D MEIS2 MEN1 MGA MIER1 MITF MLLT1 MLLT3 MLX MLXIP MNT MPHOSPH8 MRTFB MTA1 MTA2 MTA3 MTF2 MXD4 MXI1 MYC MYNN NAB2 NBN NCAPH2 NCBP1 NCOA3 NCOA4 NCOR1 NCOR2 NELFCD NELFE NFAT5 NFE2L1 NFE2L2 NFIA NFIB NFIC NFKB1 NFKBIA NFKBIZ NFYB NFYC NIPBL NME2 NONO NOTCH1 NR1H2 NR1H3 NR2C1 NR2F1 NR2F2 NR2F6 NR3C1 NR4A1 NRIP1 NSD2 OGT PAF1 PARP1 PAXIP1 PBX1 PBX2 PCBP1 PCBP2 PCGF1 PCGF2 PHB2 PHC1 PHF19 PHF20 PHF21A PHF5A PHF8 PHIP PLRG1 POU2F1 PPARA PPARG PPARGC1A PRDM2 PRDM4 PREB PRKDC PRMT5 PRPF4 PSIP1 PTBP1 PTTG1 RAD21 RARA RB1 RBAK RBBP4 RBBP5 RBFOX2 RBM22 RBM25 RBM39 RBPJ RCOR1 REL RELA RELB REPIN1 REST RING1 RLF RPA2 RUNX1 RUVBL1 RUVBL2 RXRA RYBP SAFB SAFB2 SAP30 SATB1 SETDB1 SETX SFPQ SIN3A SIN3B SIRT6 SIX1 SIX5 SKIL SMAD2 SMAD3 SMAD4 SMAD5 SMARCA2 SMARCA5 SMARCB1 SMARCC1 SMARCC2 SMARCD3 SMARCE1 SMC1A SMC3 SNAPC1 SND1 SNIP1 SNRNP70 SOX13 SOX2 SOX4 SOX9 SP1 SP140L SP3 SPDEF SPIN1 SRC SREBF1 SREBF2 SRF SRSF1 SRSF3 SRSF4 SRSF7 SRSF9 SS18 SSRP1 STAG1 STAG2 STAT1 STAT2 STAT3 STAT5B SUPT16H SUPT5H SUPT6H SUZ12 TAF1 TAF15 TAF2 TAF3 TAF7 TAF9B TARDBP TBL1X TBL1XR1 TBX3 TCF12 TCF25 TCF3 TCF4 TCF7L2 TCFL5 TCOF1 TEAD1 TEAD2 TERF1 TERF2 TFAP2A TFAP2C TFDP1 TFDP2 TFE3 THAP1 THAP11 THRA THRAP3 TLE3 TOP1 TOP2A TP53 TRIM22 TRIM24 TRIM25 TRIM28 TSC22D4 TSHZ1 U2AF2 UBN1 UBTF USF2 USP7 VEZF1 WDR5 XBP1 XRCC5 XRN2 YAP1 YBX1 YBX3 YY1 YY1AP1 ZBED1 ZBED2 ZBTB1 ZBTB11 ZBTB18 ZBTB20 ZBTB33 ZBTB44 ZBTB7A ZBTB8A ZC3H8 ZFP14 ZFP36 ZFP91 ZHX1 ZKSCAN1 ZMIZ1 ZMYM2 ZMYM3 ZMYND11 ZMYND8 ZNF12 ZNF140 ZNF143 ZNF146 ZNF148 ZNF182 ZNF195 ZNF207 ZNF217 ZNF224 ZNF24 ZNF263 ZNF267 ZNF276 ZNF280D ZNF281 ZNF282 ZNF3 ZNF302 ZNF318 ZNF322 ZNF33A ZNF354A ZNF37A ZNF395 ZNF397 ZNF444 ZNF467 ZNF503 ZNF507 ZNF518A ZNF544 ZNF558 ZNF567 ZNF580 ZNF598 ZNF605 ZNF609 ZNF621 ZNF622 ZNF629 ZNF639 ZNF644 ZNF652 ZNF654 ZNF664 ZNF687 ZNF692 ZNF7 ZNF740 ZNF766 ZNF770 ZNF780A ZNF791 ZNF800 ZNF830 ZNF84 ZSCAN29 ZZZ3

Column: 41467_2025_58216_MOESM4_ESM.xlsx-SD2_hTBEC_DEG-gene_symbol
Genes (1401): ABAT ABCA2 ABCA5 ABCC3 ABCC5 ABCG1 ACAP3 ACAT2 ACCS ACE2 ACHE ACKR4 ACOT7 ACP2 ACSL1 ACSL3 ACSL5 ACSS2 ADAD2 ADAMTS13 ADAMTS14 ADAMTSL3 ADAP1 ADAR ADGRE5 ADGRL1 ADM ADM2 ADRB2 AEN AGAP4 AGBL2 AGER AGR2 AIDA AIM2 AK9 AKAP6 ALDOA ALPP ALS2CL AMPH AMT ANGPTL4 ANKFN1 ANKFY1 ANKRD1 ANKRD18A ANKRD22 ANKRD35 ANKRD36 ANKRD36B ANO8 ANO9 ANTKMT ANXA3 APBB3 APOBEC3A APOBEC3F APOBEC3G APOL1 APOL2 APOL3 APOL6 AQP5 AQP7 ARB2A AREG ARF4 ARG2 ARGLU1 ARHGAP33 ARHGEF33 ARID5A ARL10 ARL14 ARL4D ARL5B ARL6IP5 ARMCX4 ARMH1 ARVCF ASB2 ASB9 ASIC1 ASIC3 ASPDH ASPG ATAT1 ATF3 ATF4 ATF5 ATG16L2 ATP10A ATP2A1 ATP6V1C2 AZI2 B2M B3GNT2 BAG2 BAK1 BAMBI BARX1 BATF BATF2 BBS1 BCAS1 BCL2A1 BCL2L13 BCL2L14 BCL2L15 BCL7B BEST4 BID BIRC3 BIRC5 BIVM BLZF1 BMAL2 BMF BMP2 BMP3 BRCA2 BRICD5 BRIP1 BSN BST2 BTC BTN3A1 BTN3A3 C1GALT1 C1GALT1C1 C1QTNF6 C1QTNF8 C1R C21orf91 C2CD4A C2orf92 C3orf38 C4orf54 C5AR1 C5orf63 C6orf62 CACNA1A CACNA1D CACNA1I CACNB3 CAD CALM2 CALR CAPG CAPN3 CAPRIN2 CAPS2 CAPZA2 CARD11 CARD16 CARD19 CARD6 CARD9 CARNS1 CASP1 CASP10 CASP4 CASP7 CASP8 CASTOR1 CASTOR2 CATSPER2 CAV2 CAVIN3 CBX2 CBX7 CCBE1 CCDC136 CCDC154 CCDC17 CCDC180 CCDC187 CCDC57 CCDC93 CCDC9B CCL20 CCL5 CCNA1 CCND3 CCNL2 CCNYL1 CCR1 CCR7 CCRL2 CD160 CD274 CD320 CD37 CD38 CD40 CD47 CD55 CD83 CDA CDC14A CDC6 CDHR4 CDHR5 CDK5RAP3 CDKN1A CEACAM1 CEMIP CENPQ CEP126 CEP290 CEP68 CES4A CFAP100 CFAP119 CFAP157 CFAP43 CFAP44 CFAP65 CFAP70 CFB CFH CGAS CGB7 CHAC2 CHAD CHCHD2 CHKB CHMP5 CHRNA1 CHST12 CHST9 CHTF18 CIMIP2A CKAP4 CKS1B CLASRP CLCF1 CLDN14 CLDN15 CLEC2B CLEC7A CLIC1 CLIC4 CLMP CLN8 CLTB CMPK2 CMTM4 CMTR1 CMYA5 CNIH1 CNP CNTNAP2 COL27A1 COL28A1 COL5A3 COL8A1 COLEC10 CORO1A COX6B2 CPA6 CPS1 CRACD CRACR2B CRAMP1 CREB3 CROCC CROCC2 CRTC1 CSAD CSF1 CSF2 CSF3 CSRNP1 CSTB CTSC CTTNBP2 CX3CL1 CXCL10 CXCL11 CXCL17 CXCL3 CXCL5 CXCL6 CXCL8 CXCL9 CYB5R5 CYP20A1 CYP2C9 CYP2D6 CYP2J2 CYP51A1 D2HGDH DAGLA DAPK2 DAPL1 DBNDD2 DCBLD1 DCLK3 DCST2 DDIT3 DDX17 DDX39B DDX60 DDX60L DEFB1 DEGS1 DENND1B DHCR7 DHPS DHX58 DKK1 DLEC1 DMAC2L DMD DMPK DNAAF1 DNAH1 DNAH10 DNAH2 DNAH6 DNAH7 DNAJA1 DNAJB11 DNASE1 DNHD1 DOC2A DOC2B DRAP1 DRC3 DTHD1 DTX3L DUOX2 DUOXA2 DUSP2 DUSP6 DYNC2H1 DYNLT4 DZIP1L DZIP3 EBI3 EBP ECHDC2 ECHS1 ECT2L EDDM13 EDN1 EDNRA EFCC1 EFHC1 EGFL7 EGFL8 EGLN2 EGR1 EHD1 EHD4 EIF2AK2 EIF2S2 EIF4A1 EIF4E3 EIF5A EIF6 ELMOD1 ELN ELOC ELOVL5 ELOVL6 ELOVL7 EMC7 EME2 EML6 EMP3 ENC1 ENDOD1 ENGASE EPCAM EPGN EPSTI1 ERAP2 EREG ERH ERICH3 ERP44 ERRFI1 ESM1 ESPN ETV5 ETV7 EXD3 EXOC3L1 EXT1 EZH1 F2RL1 F3 FADS2 FAM135A FAM13C FAM167B FAM193B FAM227A FAM241A FAM89A FAS FBRSL1 FBXL16 FBXL18 FBXL20 FBXO6 FBXW10 FBXW10B FDFT1 FDPS FER1L5 FERMT1 FGD2 FGF17 FGF2 FGFBP1 FHL2 FITM2 FKBP5 FLG FLOT1 FLRT1 FLT1 FMO4 FNDC11 FNDC3A FOS FOSL1 FOXA2 FOXO3B FOXO4 FRAT1 FRMD3 FSD2 FXYD5 FYTTD1 G0S2 GABARAP GABBR1 GABPB2 GABRE GAN GARS1 GATD1 GBP1 GBP2 GBP3 GBP4 GBP5 GCA GCH1 GCNT4 GEM GIGYF1 GIMAP2 GIPR GJB3 GJB4 GJB5 GLI4 GLRX GLUD1 GMNC GMPR GNB4 GNG11 GOLGA6L10 GOLGA6L9 GOLGA8A GOLGA8B GOLT1A GP1BA GPAT3 GPATCH11 GPR180 GPR61 GRIN3B GRIP2 GRK5 GRM7 GRM8 GSDMA GSDME GSTO1 GTPBP1 GTPBP2 GTPBP3 GUK1 GVQW3 H1-3 H2AC16 H2AC18 H2AC19 H2AC20 H2AC25 H2AC6 H2BC10 H2BC11 H2BC12 H2BC13 H2BC17 H2BC21 H2BC3 H2BC6 H2BC7 H3-3B H3C10 H3C12 H3C3 H3C7 H3C8 H4C11 H4C12 H4C9 HAGHL HAUS5 HAX1 HBEGF HCN3 HDAC10 HDAC9 HDX HELZ2 HERC5 HERC6 HEXD HHATL HIGD1A HIRA HK2 HKDC1 HLA-A HLA-B HLA-C HLA-E HLA-F HLA-G HM13 HMCN2 HMGA2 HMGCR HMGCS1 HMMR HMOX2 HPX HR HS3ST1 HS3ST6 HSBP1 HSD17B7 HSF4 HSH2D HSP90B1 HSPA5 HSPE1 HTR2B HTR7 HYAL1 HYOU1 HYPK ID1 ID2 ID3 IDI1 IDO1 IER3 IFI16 IFI27 IFI35 IFI44 IFI44L IFI6 IFIH1 IFIT1 IFIT1B IFIT2 IFIT3 IFIT5 IFITM1 IFITM10 IFITM2 IFITM3 IFNB1 IFNGR1 IFNL1 IFNL2 IFNL3 IGFBP1 IGFBP4 IGFBP6 IGFBPL1 IL11 IL15RA IL16 IL17C IL18BP IL18R1 IL19 IL1A IL1R2 IL1RN IL20RB IL22RA1 IL32 IL33R IL4I1 IL7 IL7R ING5 INHBA INO80B INO80C INO80E INPP5E INPPL1 INSIG1 INTS3 IQCN IQSEC1 IQSEC3 IRAK2 IRF1 IRF7 ISG15 ISG20 ISM1 ITGA1 ITGA3 ITGA5 ITGA6 ITGA7 ITGB7 ITM2C ITPKA JAG1 JAG2 JMJD7 JMJD7-PLA2G4B JPT1 JRK JUNB KAT2B KCNAB2 KCNC3 KCNC4 KCNJ5 KCNK1 KCNMA1 KCTD7 KHDC4 KIAA0040 KIAA2012 KIF21A KIFC2 KLF6 KLHDC7B KLHL17 KLHL36 KLK10 KMT5C KRABD2 KRT15 KRT17 KRT18 KRT39 KRT6B KRT75 KRT8 KRTCAP2 L3HYPDH L3MBTL1 LAG3 LAMA5 LAMB3 LAMC2 LAMP3 LAP3 LAT2 LBHD1 LCAT LCN2 LDHA LDLR LENG8 LFNG LGALS3BP LGALS9 LGI3 LGMN LIF LIFR LIME1 LIPA LIPG LMAN2 LMNTD2 LMO2 LMTK1 LPAR1 LPIN1 LPIN3 LRFN4 LRIG1 LRRC14 LRRC3 LRRC37B LRRC59 LRRC74B LSM3 LSR LUM LY6E LY6G5B LYAR LYPLA1 LYSMD2 LZTR1 LZTS1 MAD2L1BP MAFF MAMDC4 MAMSTR MAN2A2 MAN2C1 MANF MAP3K12 MAPK15 MAPK6 MAPK8IP2 MAPK8IP3 MARCKSL1 MARS1 MASP2 MASTL MAT1A MATCAP1 MC1R MCF2L MCFD2 MCL1 MCTP1 MCUB MDFI MDK MFAP5 MFSD2A MGAT3 MIB2 MICALL2 MICB MLKL MMP28 MNMIP1 MOB3C MORN3 MPDU1 MPEG1 MRI1 MRNIP MRPL17 MRPL32 MRPS6 MSMO1 MSN MST1 MST1R MT-ATP6 MT-ATP8 MT-CO1 MT-CO2 MT-CO3 MT-CYB MT-ND1 MT-ND2 MT-ND3 MT-ND4 MT-ND4L MT-ND5 MT-ND6 MT1E MT1M MT1X MT2A MTA1 MTCL1 MTCL2 MTERF2 MTHFD2 MTURN MUC5AC MVD MX1 MX2 MXRA8 MYCBPAP MYD88 MYDGF MYH7B MYL12A MYL12B MYL5 MYL6 MYO15A MYPN MZF1 N4BP1 NAMPT NAPA NBEAL2 NBN NBPF11 NBPF12 NCOA7 NDUFA9 NECTIN2 NEIL1 NEK2 NEK5 NEK7 NENF NEXN NFATC4 NFE2L3 NINL NISCH NKTR NLRC3 NLRC5 NME1 NMI NMUR2 NNAT NNMT NOCT NOD2 NOP10 NOPCHAP1 NOS2 NOX1 NOXA1 NPBWR1 NPEPL1 NPFFR2 NPIPB3 NPIPB4 NPR2 NR6A1 NRBP2 NRIP2 NSDHL NSUN7 NT5C3A NT5DC3 NT5E NTN5 NUB1 NUDCD1 NUMBL NUPR1 NWD2 NXF1 NXF2 NYNRIN OAS1 OAS2 OAS3 OASL OBSCN OBSL1 OCIAD2 ODAD1 ODC1 OGFOD2 OGFR OLFML2A ONECUT2 OPTN OSBPL6 OSBPL7 OSMR OTUD3 OVGP1 OXTR P2RY6 PABIR3 PABPC1L PAG1 PAN2 PAPLN PAQR6 PARD6G PARP10 PARP12 PARP14 PARP8 PARP9 PAX5 PAXBP1 PCBD2 PCDH17 PCED1A PCGF5 PCK2 PCMTD2 PCOLCE PCSK4 PDCD1LG2 PDCD6 PDE3A PDE4D PDIA3 PDIA6 PDLIM7 PDZK1IP1 PFKFB4 PGBD4 PGGHG PHF11 PHF5A PHGDH PHLDA1 PHLDA2 PHLDB1 PHLPP2 PI3 PI4K2B PIDD1 PIGH PIGL PIK3AP1 PILRA PILRB PITPNC1 PKD1 PLA2G3 PLA2G4B PLA2G6 PLAAT2 PLCH2 PLCL1 PLEK2 PLEKHA4 PLEKHG1 PLEKHG4 PLEKHO1 PLGRKT PLIN1 PLIN4 PLIN5 PLSCR1 PLSCR2 PLXNB3 PMAIP1 PML PMP22 PNISR PNPLA2 PNPLA7 PNPT1 POC1A POLN POMP POU2AF1 POU2AF3 PPA1 PPARG PPIB PPM1K PPP1R3E PPP2R2A PPP2R3B PRDX4 PRELID1 PRICKLE2 PRKD2 PROCR PROS1 PRRT2 PRRX2 PRX PSAT1 PSMA4 PSMA5 PSMA6 PSMB1 PSMB10 PSMB3 PSMB8 PSMB9 PSMC3 PSMD14 PSME1 PSME2 PTAFR PTBP2 PTCH2 PTGS2 PTK2B PTOV1 PTPRE PTPRH PTPRM PTPRR PWWP3A QKI QRICH2 R3HDM2 RAB32 RAB8A RABGAP1L RABL2A RAC2 RAD9A RAET1L RALGDS RASD1 RASGRP3 RBCK1 RBM11 RBM20 RBM4 RBM6 RBP5 RDH11 REM2 RGS20 RHBDF2 RHBDL1 RHCG RHOC RHOD RHPN1 RIGI RIMS1 RIPK2 RMI2 RNF114 RNF19B RNF207 RNF208 RNF213 RNF215 RNPC3 ROBO4 RP1 RP2 RPAP2 RPL22L1 RPL27 RPL35 RPL36AL RPL38 RPL39 RPL9 RPLP2 RPP14 RPS26 RPS27 RPS3A RSAD2 RSRP1 RTKN2 RTL8B RTP4 RUFY4 S100A1 S100A10 S100A14 S100A16 S100A2 S100A6 S100P S1PR2 SAMD9 SAMD9L SARM1 SAT1 SAXO5 SCAI SCARB2 SCARF2 SCART1 SCD SCLT1 SCN11A SCNN1D SCX SDF2L1 SDR16C5 SDR39U1 SDR42E2 SEC31B SELENOK SELENOS SELENOT SELL SEMA4G SEMA6C SEMA7A SERPINB1 SERPINB8 SERPINB9 SERPINE1 SERPINE2 SERPING1 SERTAD1 SERTM2 SEZ6 SFN SGSM2 SGSM3 SH2B1 SH3PXD2A SH3TC1 SHFL SHISA5 SIAH3 SIDT1 SIRAL2 SIRPB2 SIX5 SLC13A5 SLC15A3 SLC16A1 SLC16A3 SLC16A4 SLC18B1 SLC25A25 SLC25A27 SLC25A28 SLC25A29 SLC25A30 SLC25A36 SLC26A1 SLC26A2 SLC26A4 SLC2A11 SLC2A3 SLC2A6 SLC34A3 SLC43A1 SLC52A1 SLC5A9 SLC6A14 SLC6A8 SLC7A11 SLC7A5 SLC9A3 SLC9A5 SLCO2A1 SLFN11 SLFN12 SLFN5 SLPI SLURP2 SMCHD1 SMOX SMS SNED1 SNX6 SOCS1 SOCS3 SP100 SP110 SP140L SPACA4 SPACA6 SPAG17 SPATS2L SPEG SPHK1 SPIN3 SPIRE2 SPPL2B SPRED1 SPRED2 SPRED3 SPRY2 SPRY4 SQLE SQOR SRCIN1 SRGAP3 SRMS SRPK3 SSR3 SSR4 ST3GAL3 ST6GALNAC6 ST8SIA6 STAC STAG3 STARD4 STARD5 STAT1 STAT2 STC1 STC2 STEAP3 STK36 STOML1 STRC STX11 STXBP6 SUB1 SULF2 SUSD3 SYNE1 SYNGAP1 SYT12 SYTL2 TAF1C TAGAP TAP1 TAP2 TARS1 TAS1R3 TBC1D1 TBC1D10C TBC1D3L TCEANC TCIM TDRD7 TEKTIP1 TENT5A TEPSIN TFCP2L1 TFDP2 TFPI2 TGM1 THBS3 THEMIS2 THSD1 THY1 TIMM8B TIMP1 TLCD2 TLR2 TLR3 TM2D2 TMBIM1 TMC7 TMCC2 TMED5 TMEM106A TMEM106C TMEM126A TMEM140 TMEM143 TMEM171 TMEM178A TMEM198 TMEM204 TMEM219 TMEM229B TMEM268 TMEM50A TMEM54 TMEM62 TMEM8B TMEM92 TMEM97 TMSB10 TMSB4X TMT1A TMX1 TNFAIP2 TNFAIP3 TNFRSF10A TNFRSF12A TNFRSF25 TNFSF10 TNFSF13 TNFSF13B TNIP3 TNNI3 TNS2 TOR1B TP53TG5 TPM3 TPM4 TRAFD1 TRAM1 TRANK1 TRAPPC5 TREM1 TRIB1 TRIB2 TRIM14 TRIM17 TRIM21 TRIM22 TRIM25 TRIM3 TRIM38 TRIM46 TRIM5 TRIM52 TRIM66 TRIM69 TRMU TRPV1 TSPAN13 TSPAN19 TSPOAP1 TSSK4 TSSK6 TTC14 TTC34 TTC38 TTLL3 TTLL6 TUBA1C TUBB6 TUBGCP6 TYMP UBALD2 UBAP1L UBASH3B UBE2L6 UBE2QL1 UBQLNL UCHL5 UCP3 UNC13D UNC79 UPP1 USP15 USP18 USP35 USP49 UVSSA UXS1 VAMP1 VASP VPS13A VWF WARS1 WBP1 WDR27 WDR73 WDR86 WDR90 WDR97 WFDC2 WNT7A XAF1 XBP1 XDH XRN1 YARS1 YJEFN3 ZBED2 ZBP1 ZBTB37 ZC3H8 ZC3HAV1 ZCCHC2 ZDHHC11B ZDHHC14 ZDHHC8 ZFP57 ZFP62 ZFTA ZFYVE26 ZGLP1 ZNF154 ZNF251 ZNF267 ZNF276 ZNF316 ZNF345 ZNF397 ZNF417 ZNF469 ZNF497 ZNF577 ZNF587 ZNF589 ZNF594 ZNF618 ZNF620 ZNF621 ZNF692 ZNF696 ZNF713 ZNF778 ZNF785 ZNF789 ZNF793 ZNF8 ZNF846 ZNF862 ZNF891 ZNFX1 ZNRD2 ZPLD1

Column: 41467_2025_58216_MOESM5_ESM.xlsx-SD3_NS1_Med_TF_DEGtargets-TF
Genes (179): ADNP AFF1 ARID1B ARID2 ARID5B ASH1L ATF3 ATRX BCL6 BHLHE40 CBX3 CDK6 CDK9 CDKN1B CEBPA CEBPB CERS6 CHD2 CHD4 CREB1 CREBBP CRY1 CRY2 CSNK2A1 CTBP1 CTCF CTNNB1 CUX1 DPF2 DR1 E2F3 EED EHF EHMT2 ELF1 ELK1 ELK4 ELL2 FANCL FOSL1 FOXJ2 FOXK2 FOXO3 GATA6 GATAD2A GTF2A2 GTF2B GTF2F1 HCFC1 HDAC6 HES1 HIF1A HMBOX1 HMGN3 HMGXB4 HNRNPUL1 HSF2 ILF3 INO80 IRF1 JARID2 JDP2 JMJD1C JMJD6 JUN KAT2A KDM1A KDM3A KLF4 KLF6 KLF7 KLF9 LCORL MAF1 MAFF MAFK MAZ MBD1 MBD2 MEF2D MEIS2 MEN1 MITF MLXIP MYNN NAB2 NCOA3 NFE2L1 NFE2L2 NFIA NFKBIA NFYB NONO NOTCH1 NR1H2 NR1H3 NR2F1 NR4A1 PARP1 PBX1 PCGF1 PCGF2 PREB PRKDC PTTG1 RARA RB1 RBBP4 RBM15 RBM22 RBM25 RCOR1 REL RELA RELB REPIN1 RLF RPA2 RUNX1 RUVBL1 RXRA RYBP SAFB2 SATB1 SFPQ SIN3B SIRT6 SKIL SMAD3 SMARCD3 SND1 SNIP1 SOX2 SOX4 SPDEF SRC SRF SRSF1 SRSF7 STAG2 STAT1 STAT2 TAF15 TAF9B TBL1X TCF25 TCF4 TFDP1 THRA TRIM24 TRIM25 TRIM28 UBN1 VEZF1 ZBED1 ZBTB1 ZBTB20 ZBTB33 ZC3H8 ZFP36 ZMYND11 ZNF12 ZNF143 ZNF148 ZNF217 ZNF280D ZNF33A ZNF37A ZNF397 ZNF467 ZNF503 ZNF518A ZNF544 ZNF598 ZNF644 ZNF654 ZNF687 ZNF766 ZSCAN29

Column: 41467_2025_58216_MOESM6_ESM.xlsx-SD4_NS1_Med_DEG_wTF-SYMBOL
Genes (143): ABCC2 AMN1 ANXA1 BAIAP2L1 BAZ2A BNIP3L BTG1 CAPN2 CASC3 CAV2 CCDC12 CD55 CD99L2 CDK5RAP1 CHD2 CHST15 CNOT6 CNTN1 COPS8 CP CSNK1E CTSL CUEDC1 CXCL8 CYP24A1 DAGLB DEPP1 DKK1 DOCK5 DRAP1 DUSP11 DUSP6 DYNLRB1 ECH1 EHF EIF4G3 EML4 ERRFI1 EXT1 F2RL1 FBLN1 FBXL17 FOXK2 FOXQ1 FURIN GALNT10 GATA6 GCNT2 GDF15 GOLGA7B GPAT3 GRAMD1A GRAMD1B HERC5 HES1 IDS IER5 IFIT2 IFIT3 IGF2BP2 IGFBP3 ISG20 JADE2 JMJD1C JUNB KDM6A KIAA1549 KLF2 KLF6 KLF7 KLF9 LCORL LIPH LRP5 MAFF MAML3 MAX MDM2 MRPL33 NAA30 NCOA3 NDE1 NEK7 NFIA NRP1 NSUN6 PDE4D PDK4 PER2 PGK1 PHLDA1 PI4K2A PITPNC1 PLA2G4A PLSCR4 PLXNA2 PPARG PRKAG2 PSMF1 PTPRJ RAB11A RALGDS RASSF10 RESF1 RHEB RHOB RICTOR RIPK2 RNF145 RNF181 RNF19B RPS16 RPS9 SCNN1A SERPINE1 SLC38A2 SNRPF SOCS3 SOCS6 SPAG16 SPATS2L SQOR STX1A STX3 TBC1D22A TBL1X THSD4 TM4SF1 TMCO6 TMEM219 TMEM65 TNS4 TRIB1 TRNP1 UBALD1 UBASH3B UBC UBE2H UHRF2 VDAC2 YWHAQ ZBTB1 ZFP36L1

Column: 41467_2025_58216_MOESM7_ESM.xlsx-SD5_Med_EV_NS1-SYMBOL
Genes (1316): ABAT ABCA2 ABCA5 ABCC3 ABCC5 ABCG1 ACAP3 ACAT2 ACCS ACE2 ACHE ACKR4 ACOT7 ACP2 ACSL1 ACSL3 ACSL5 ACSS2 ADAMTS13 ADAMTS14 ADAMTSL3 ADAP1 ADAR ADGRE5 ADGRL1 ADM2 ADRB2 AEN AGAP4 AGBL2 AGR2 AIDA AIM2 AK9 AKAP6 ALDOA ALPP ALS2CL AMPH ANGPTL4 ANKFN1 ANKFY1 ANKRD1 ANKRD18A ANKRD22 ANKRD35 ANKRD36 ANKRD36B ANO8 ANO9 ANTKMT ANXA3 APBB3 APOBEC3A APOBEC3F APOBEC3G APOL1 APOL2 APOL3 APOL6 AQP5 AQP7 AREG ARF4 ARG2 ARGLU1 ARHGAP33 ARHGEF33 ARID5A ARL10 ARL14 ARL4D ARL5B ARL6IP5 ARMCX4 ARMH1 ARVCF ASB2 ASB9 ASIC1 ASIC3 ASPDH ASPG ATAT1 ATF3 ATF4 ATF5 ATG16L2 ATP10A ATP2A1 ATP6V1C2 AZI2 B2M B3GNT2 BAG2 BAK1 BAMBI BARX1 BATF BATF2 BBS1 BCAS1 BCL2A1 BCL2L13 BCL2L14 BCL7B BEST4 BID BIRC3 BIRC5 BIVM BLZF1 BMF BMP2 BMP3 BRCA2 BRICD5 BRIP1 BSN BST2 BTC BTN3A1 BTN3A3 C1GALT1 C1GALT1C1 C1QTNF6 C1QTNF8 C1R C21orf91 C2CD4A C2orf92 C3orf38 C4orf54 C5AR1 C5orf63 C6orf62 CACNA1A CACNA1D CACNA1I CACNB3 CAD CALM2 CALR CAPG CAPN3 CAPRIN2 CAPS2 CAPZA2 CARD11 CARD16 CARD19 CARD6 CARD9 CARNS1 CASP1 CASP10 CASP7 CASP8 CASTOR1 CASTOR2 CATSPER2 CAV2 CAVIN3 CBX2 CBX7 CCBE1 CCDC136 CCDC154 CCDC17 CCDC180 CCDC187 CCDC57 CCDC93 CCDC9B CCL20 CCL5 CCNA1 CCND3 CCNL2 CCNYL1 CCR1 CCR7 CCRL2 CD160 CD274 CD320 CD37 CD38 CD40 CD47 CD55 CD83 CDA CDC14A CDC6 CDHR4 CDHR5 CDK5RAP3 CDKN1A CEACAM1 CEMIP CENPQ CEP126 CEP290 CEP68 CES4A CFAP100 CFAP157 CFAP43 CFAP44 CFAP65 CFAP70 CFH CGB7 CHCHD2 CHKB CHMP5 CHRNA1 CHST12 CHST9 CHTF18 CKAP4 CKS1B CLASRP CLDN14 CLDN15 CLEC2B CLEC7A CLIC1 CLIC4 CLMP CLN8 CLTB CMPK2 CMTM4 CMTR1 CMYA5 CNIH1 CNP CNTNAP2 COL27A1 COL28A1 COL5A3 COL8A1 COLEC10 CORO1A COX6B2 CPA6 CPS1 CRACD CRACR2B CRAMP1 CROCC CROCC2 CRTC1 CSAD CSF1 CSF2 CSF3 CSRNP1 CSTB CTSC CTTNBP2 CX3CL1 CXCL11 CXCL17 CXCL3 CXCL5 CXCL6 CXCL8 CYB5R5 CYP20A1 CYP2C9 CYP2J2 CYP51A1 D2HGDH DAGLA DAPK2 DAPL1 DBNDD2 DCBLD1 DCLK3 DCST2 DDX17 DDX39B DDX60 DDX60L DEFB1 DEGS1 DENND1B DHCR7 DHPS DHX58 DKK1 DLEC1 DMAC2L DMD DMPK DNAAF1 DNAH1 DNAH10 DNAH2 DNAH6 DNAH7 DNAJA1 DNAJB1 DNAJB11 DNASE1 DNHD1 DOC2A DOC2B DRAP1 DRC3 DTHD1 DUOX2 DUSP2 DUSP6 DYNC2H1 DZIP1L DZIP3 EBI3 EBP ECHDC2 ECHS1 ECT2L EDDM13 EDN1 EDNRA EFCC1 EFHC1 EGFL7 EGLN2 EGR1 EHD1 EHD4 EIF2AK2 EIF2S2 EIF4A1 EIF4E3 EIF5A EIF6 ELMOD1 ELN ELOC ELOVL5 ELOVL6 ELOVL7 EMC7 EME2 EML6 EMP3 ENC1 ENDOD1 ENGASE EPCAM EPGN EPSTI1 ERAP2 EREG ERICH3 ERP44 ERRFI1 ESM1 ESPN ETV5 EXD3 EXOC3L1 EXT1 EZH1 F2RL1 F3 FADS2 FAM135A FAM13C FAM193B FAM227A FAM241A FAM89A FAS FBRSL1 FBXL16 FBXL18 FBXL20 FBXO6 FBXW10 FDFT1 FDPS FER1L5 FERMT1 FGD2 FGF17 FGF2 FGFBP1 FHL2 FITM2 FKBP5 FLG FLOT1 FLRT1 FLT1 FMO4 FNDC11 FNDC3A FOS FOSL1 FOXA2 FOXO3B FOXO4 FRAT1 FRMD3 FSD2 FXYD5 FYTTD1 G0S2 GABARAP GABBR1 GABPB2 GABRE GAN GARS1 GATD1 GBP1 GBP2 GBP3 GBP4 GBP5 GCA GCH1 GCNT4 GEM GIGYF1 GIMAP2 GIPR GJB3 GJB4 GJB5 GLI4 GLRX GLUD1 GMNC GMPR GNB4 GNG11 GOLGA6L10 GOLGA6L9 GOLGA8A GOLGA8B GOLT1A GP1BA GPAT3 GPATCH11 GPR180 GPR61 GRIN3B GRIP2 GRK5 GRM7 GRM8 GSDMA GSDME GSTO1 GTPBP1 GTPBP2 GTPBP3 GUK1 GVQW3 H1-3 H2AC16 H2AC18 H2AC6 H2BC10 H2BC11 H2BC12 H2BC13 H2BC17 H2BC21 H2BC3 H2BC6 H3-3B H3C10 H3C12 H3C7 H3C8 H4C11 H4C12 H4C9 HAGHL HAUS5 HAX1 HBEGF HCN3 HDAC10 HDAC9 HDX HELZ2 HERC5 HERC6 HEXD HHATL HIGD1A HIRA HK2 HKDC1 HLA-A HLA-B HLA-C HLA-E HLA-F HLA-G HM13 HMCN2 HMGA2 HMGCR HMGCS1 HMMR HMOX2 HPX HR HS3ST1 HS3ST6 HSBP1 HSD17B7 HSF4 HSH2D HSP90B1 HSPA5 HTR2B HTR7 HYAL1 HYOU1 HYPK ID1 ID2 ID3 IDI1 IDO1 IER3 IFI16 IFI27 IFI35 IFI44 IFI6 IFIH1 IFIT1 IFIT1B IFIT2 IFIT3 IFIT5 IFITM1 IFITM10 IFITM2 IFITM3 IFNB1 IFNGR1 IFNL1 IFNL2 IFNL3 IGFBP1 IGFBP4 IGFBP6 IGFBPL1 IL11 IL15RA IL16 IL17C IL18BP IL18R1 IL19 IL1A IL1R2 IL1RN IL20RB IL22RA1 IL32 IL33R IL4I1 IL7 IL7R ING5 INHBA INO80B INO80C INO80E INPP5E INPPL1 INSIG1 INTS3 IQCN IQSEC1 IQSEC3 IRAK2 IRF1 IRF7 ISG15 ISG20 ISM1 ITGA1 ITGA3 ITGA5 ITGA6 ITGA7 ITGB7 ITM2C ITPKA JAG1 JAG2 JPT1 JRK JUNB KAT2B KCNAB2 KCNC3 KCNC4 KCNJ5 KCNK1 KCNMA1 KCTD7 KHDC4 KIAA0040 KIAA2012 KIF21A KIFC2 KLF6 KLHDC7B KLHL17 KLHL36 KLK10 KLK11 KMT5C KRABD2 KRT15 KRT17 KRT18 KRT39 KRT6B KRT75 KRT8 KRTCAP2 L3HYPDH L3MBTL1 LAG3 LAMA5 LAMB3 LAMC2 LAMP3 LAP3 LAT2 LBHD1 LCAT LDHA LDLR LENG8 LFNG LGALS3BP LGALS9 LGI3 LGMN LIF LIFR LIME1 LIPA LIPG LMAN2 LMNTD2 LMO2 LMTK1 LPAR1 LPIN1 LPIN3 LRFN4 LRIG1 LRRC14 LRRC3 LRRC37B LRRC59 LRRC74B LSM3 LSR LY6E LY6G5B LYAR LYPLA1 LYSMD2 LZTR1 LZTS1 MAD2L1BP MAFF MAMDC4 MAMSTR MAN2A2 MAN2C1 MANF MAP3K12 MAPK15 MAPK6 MAPK8IP2 MAPK8IP3 MARCKSL1 MARS1 MASP2 MASTL MAT1A MC1R MCF2L MCFD2 MCL1 MCTP1 MCUB MDFI MDK MFAP5 MFSD2A MGAT3 MIB2 MICALL2 MICB MLKL MMP28 MNMIP1 MORN3 MPDU1 MPEG1 MRI1 MRNIP MRPL17 MRPL32 MRPS6 MSMO1 MSN MST1 MST1R MT1E MT1M MT1X MT2A MTA1 MTCL1 MTERF2 MTHFD2 MTURN MUC5AC MVD MX1 MX2 MXRA8 MYCBPAP MYD88 MYDGF MYH7B MYL12A MYL12B MYL5 MYL6 MYO15A MYPN MZF1 N4BP1 NAMPT NAPA NBEAL2 NBN NBPF11 NBPF12 NCOA7 NDUFA9 NECTIN2 NEIL1 NEK2 NEK5 NEK7 NEXN NFATC4 NFE2L3 NINL NISCH NKTR NLRC3 NLRC5 NME1 NMI NMUR2 NNMT NOCT NOD2 NOP10 NOS2 NOX1 NOXA1 NPBWR1 NPEPL1 NPFFR2 NPIPB3 NPIPB4 NPR2 NR6A1 NRBP2 NRIP2 NSUN7 NT5C3A NT5DC3 NT5E NTN5 NUB1 NUDCD1 NUMBL NUPR1 NWD2 NXF1 NXF2 NYNRIN OAS1 OAS2 OAS3 OASL OBSCN OBSL1 OCIAD2 ODC1 OGFOD2 OGFR OLFML2A ONECUT2 OPTN OSBPL6 OSBPL7 OSMR OTUD3 OVGP1 OXTR P2RY6 PABPC1L PAG1 PAN2 PAPLN PAQR6 PARD6G PARP10 PARP12 PARP14 PARP8 PARP9 PAX5 PAXBP1 PCBD2 PCDH17 PCED1A PCGF5 PCK2 PCMTD2 PCOLCE PCSK4 PDCD1LG2 PDCD6 PDE3A PDE4D PDIA6 PDLIM7 PDZK1IP1 PFKFB4 PGBD4 PGGHG PHF11 PHGDH PHLDA1 PHLDA2 PHLDB1 PHLPP2 PI3 PI4K2B PIDD1 PIGH PIGL PIK3AP1 PILRA PILRB PITPNC1 PKD1 PLA2G3 PLA2G4B PLA2G6 PLAAT2 PLCH2 PLCL1 PLEK2 PLEKHA4 PLEKHG1 PLEKHG4 PLEKHO1 PLGRKT PLIN1 PLIN4 PLIN5 PLSCR1 PLSCR2 PLXNB3 PMAIP1 PML PMP22 PNPLA2 PNPLA7 PNPT1 POC1A POLN POMP POU2AF1 PPA1 PPARG PPIB PPM1K PPP1R3E PPP2R2A PPP2R3B PRDX4 PRICKLE2 PRKD2 PROCR PROS1 PRRT2 PRRX2 PRX PSAT1 PSMA4 PSMA5 PSMA6 PSMB1 PSMB10 PSMB3 PSMB8 PSMB9 PSMC3 PSMD14 PSME1 PSME2 PTAFR PTBP2 PTCH2 PTGS2 PTK2B PTOV1 PTPRE PTPRH PTPRM PTPRR PWWP3A QKI QRICH2 R3HDM2 RAB32 RAB8A RABGAP1L RABL2A RAC2 RAD9A RAET1L RALGDS RASD1 RASGRP3 RBCK1 RBM11 RBM20 RBM4 RBM6 RBP5 RDH11 REM2 RGS20 RHBDF2 RHCG RHOC RHOD RHPN1 RIMS1 RIPK2 RMI2 RNF114 RNF19B RNF207 RNF208 RNF213 RNF215 RNPC3 ROBO4 RP1 RP2 RPAP2 RPL22L1 RPL27 RPL35 RPL36AL RPL38 RPL39 RPL9 RPP14 RPS26 RPS27 RPS3A RSAD2 RSRP1 RTKN2 RTL8B RTP4 RUFY4 S100A10 S100A14 S100A16 S100A2 S100A6 S100P SAMD9 SAMD9L SARM1 SAT1 SCAI SCARB2 SCARF2 SCART1 SCD SCLT1 SCN11A SCNN1D SCX SDF2L1 SDR16C5 SDR39U1 SDR42E2 SEC31B SELENOF SELENOK SELENOS SELENOT SELL SEMA4G SEMA6C SEMA7A SERPINB1 SERPINB8 SERPINB9 SERPINE1 SERPINE2 SERPING1 SERTAD1 SERTM2 SEZ6 SFN SGSM2 SGSM3 SH2B1 SH3PXD2A SH3TC1 SHFL SHISA5 SIAH3 SIDT1 SIRAL2 SIRPB2 SLC13A5 SLC15A3 SLC16A1 SLC16A3 SLC16A4 SLC18B1 SLC25A25 SLC25A27 SLC25A28 SLC25A29 SLC25A30 SLC25A36 SLC26A1 SLC26A2 SLC26A4 SLC2A11 SLC2A3 SLC2A6 SLC34A3 SLC43A1 SLC52A1 SLC5A9 SLC6A14 SLC6A8 SLC7A11 SLC7A5 SLC9A3 SLC9A5 SLCO2A1 SLFN11 SLFN12 SLFN5 SLPI SLURP2 SMCHD1 SMOX SMS SNED1 SNX6 SOCS1 SOCS3 SP100 SP110 SP140L SPACA4 SPACA6 SPATS2L SPEG SPHK1 SPIN3 SPIRE2 SPPL2B SPRED1 SPRED2 SPRED3 SPRY2 SPRY4 SQLE SQOR SRCIN1 SRGAP3 SRMS SRPK3 SSR3 SSR4 ST3GAL3 ST6GALNAC6 ST8SIA6 STAC STAG3 STARD4 STARD5 STAT1 STAT2 STC1 STC2 STEAP3 STK36 STOML1 STRC STX11 STXBP6 SUB1 SULF2 SUSD3 SYNE1 SYNGAP1 SYT12 SYTL2 TAF1C TAP1 TAP2 TARS1 TAS1R3 TBC1D1 TBC1D10C TBC1D3L TCEANC TCIM TDRD7 TENT5A TEPSIN TFCP2L1 TFDP2 TFPI2 TGM1 THBS3 THEMIS2 THSD1 THY1 TIMM8B TIMP1 TLCD2 TLR2 TLR3 TM2D2 TMBIM1 TMC7 TMCC2 TMEM106A TMEM106C TMEM126A TMEM140 TMEM143 TMEM171 TMEM178A TMEM204 TMEM219 TMEM229B TMEM268 TMEM50A TMEM54 TMEM62 TMEM8B TMEM92 TMEM97 TMSB10 TMSB4X TMX1 TNFAIP2 TNFAIP3 TNFRSF10A TNFRSF25 TNFSF10 TNFSF13B TNIP3 TNNI3 TNS2 TOR1B TP53TG5 TPM3 TPM4 TRAFD1 TRAM1 TRANK1 TRAPPC5 TREM1 TRIB1 TRIB2 TRIM14 TRIM17 TRIM21 TRIM22 TRIM25 TRIM3 TRIM38 TRIM46 TRIM5 TRIM52 TRIM66 TRIM69 TRMU TRPV1 TSPAN13 TSPAN19 TSPOAP1 TSSK6 TTC34 TTC38 TTLL3 TTLL6 TUBA1C TUBB6 TUBGCP6 TYMP UBALD2 UBAP1L UBASH3B UBE2L6 UBE2QL1 UBQLNL UCHL5 UCP3 UNC13D UNC79 UPP1 USP15 USP18 USP35 USP49 UVSSA UXS1 VAMP1 VASP VPS13A VWF WARS1 WBP1 WDR27 WDR73 WDR86 WDR90 WDR97 WFDC2 WNT7A XAF1 XBP1 XDH XRN1 YARS1 YJEFN3 ZBP1 ZC3H8 ZC3HAV1 ZCCHC2 ZDHHC11B ZDHHC14 ZDHHC8 ZFP62 ZFYVE26 ZGLP1 ZNF251 ZNF267 ZNF276 ZNF316 ZNF345 ZNF397 ZNF417 ZNF469 ZNF497 ZNF577 ZNF587 ZNF589 ZNF594 ZNF618 ZNF620 ZNF621 ZNF692 ZNF696 ZNF713 ZNF778 ZNF785 ZNF789 ZNF793 ZNF8 ZNF846 ZNF862 ZNF891 ZNFX1 ZNRD2 ZPLD1
